Source: Rummagene, which extracts columns of genes from supplementary tables. Genes are given as human symbols even where the study used another organism, and not in the table's order.

Genes (7): CYP3A4, CYP2C9, CYP2D6, CYP3A7, CYP3A5, CYP2A6, CYP2C19
Column: v1.xml-Table_1-Enzyme

Paper: PMC4314379
